Gene lists read by software from the paper's tables and supplementary files (Rummagene). Names were converted to human gene symbols, whatever the organism studied; row order is not kept.

Genes (22): COL11A1, OPA1, GATA3, MYO6, EDNRB, KCNJ10, POLR1D, LHFPL5, SEMA3E, ADGRV1, HMX1, CEACAM16, FGF8, PJVK, PTPRQ, TSPEAR, SLC26A5, COL4A5, MSRB3, TCIRG1, TMIE, PAX3
Column: 12920_2022_1201_MOESM1_ESM.xlsx-Supplemental_table_1-Unnamed_7
Caption: Additional file 1 Table S1 List of the 168 deafness genes and miRNA

Paper: PMC8962197
